Paper: PMC12575789
Gene lists read by software from the paper's tables and supplementary files (Rummagene). Names were converted to human gene symbols, whatever the organism studied; row order is not kept.

Column: 41598_2025_21907_MOESM2_ESM.xlsx-SupTable_somatic_pathogenic_mut-Hugo_Symbol; 41598_2025_21907_MOESM2_ESM.xlsx-SupTable_somatic_pathogenic_mut-SYMBOL; 41598_2025_21907_MOESM2_ESM.xlsx-SupTable_somatic_pathogenic_mut-HGNC_ID
Genes (210): GPM6B, LEFTY1, SPEM1, PHKG1, BRDT, PAX4, SH3D19, CAVIN2, DTNB, COL22A1, ZFP14, HORMAD1, NOX5, TNN, COL4A3, CDR2L, TSC2, ATP8A1, PREX2, STAP2, COX10, C12orf71, RNF128, ACIN1, HFE, ACACA, C17orf114, ZC3H4, MAMDC2, VCAN, ADGRG4, STRN4, OR5J2, MCM3, TRAK2, PFKL, SPANXN4, H2BC10, SOX3, FER1L6, INF2, NETO1, GPRC5A, SLC12A6, MARK1, PLXND1, RAB44, CCT5, PEX5L, GBP6, ATP1B1, SYF2, PCDHGC3, NMNAT2, GRIA4, VRK2, GPR174, PABPC3, JSRP1, ZC4H2, RUFY3, LCORL, FBN2, TRMT1L, COL4A6, PUM2, PIK3R1, GRB14, TAF4, DCDC1, COL5A2, SPATA31E1, DNAH2, SGCB, FAS, MTUS2, REV3L, VCF2, PIANP, SLC2A5, TLE4, DRD3, CSF2RB, LRRC4C, FCGBP, GPR180, MYPN, CA12, VPS37B, LPA, PNMA2, TAF7, PTCH2, OR5H2, RASGRP4, TOMM20, COL4A4, SEL1L2, HIVEP1, PRR20G, CAPN14, RGPD3, UNC80, CD22, PCDH15, SLC37A1, SRC, NPAP1, IL36R, MS4A2, ATP7A, ZDHHC13, STX7, SDK1, BSN, OTOP3, GRIN3B, CPXM1, PRICKLE1, PIK3CA, SPEN, BMPER, CCAR1, ETAA1, ECI1, IL10RB, RNASEH1, CDKN1A, KLHL29, LAMB4, MUC5B, LRTM3, OR6C74, PCDHGB4, FAM171B, ATP2B2, SZT2, KIAA1210, NEFL, HS3ST2, AFDN, NEGR1, OR5L1, UGT8, TAF1, SORCS2, SAMD4A, PZP, ADGRV1, HCN4, BRPF3, PCDHB14, LEMD3, SNX2, MYH6, ZGRF1, LARP6, VPS13B, EPS15L1, RGS3, CSK, GJE1, SYNPO, ZNF646, NMT2, RPS6, IRS1, HBG2, UBXN6, COMMD4, OGDH, ALPK1, WDFY4, PTEN, TCF23, ANGPTL2, TSPAN7, CALCRL, ARHGAP35, AFG3L2, SCRT2, GLYAT, DNAH17, CXorf66, GRID2IP, ZDHHC21, SLC5A2, AGO1, PCDH10, ANKRD28, COL10A1, ABCC11, ADAMTS3, TP53, ZPR1, IRF6, XYLT1, DNMT1, ANG, HARBI1, GLUD2, TECTA, WDR87, ZNF148, LRP2, PSD, TMEM39A, LAMA3, GPR176, H4C2

Column: 41598_2025_21907_MOESM2_ESM.xlsx-SupTable_somatic_pathogenic_mut-Gene
Genes (209): DNAH2, GRB14, SNX2, NMNAT2, IL10RB, CSF2RB, NETO1, DTNB, OR6C74, UBXN6, TNN, MTUS2, HORMAD1, AGO1, ADAMTS3, PCDH10, XYLT1, TP53, MCM3, INF2, C12orf71, DRD3, CAPN14, PNMA2, IRF6, DCDC1, CSK, COL4A6, ANGPTL2, LRP2, EPS15L1, PCDHGC3, SOX3, MUC5B, GPM6B, PUM2, AFG3L2, SCRT2, FAS, VCF2, PAX4, ATP2B2, BSN, LEMD3, SH3D19, SAMD4A, VRK2, CD22, RASGRP4, HFE, GPR180, MYPN, DNAH17, SZT2, LARP6, ZDHHC13, ZDHHC21, IRS1, LRRC4C, COMMD4, GRID2IP, PHKG1, COL5A2, MYH6, STX7, H2BC10, KLHL29, CXorf66, IL36R, ZFP14, NEGR1, OR5H2, CCAR1, SPEN, LEFTY1, RPS6, UNC80, ALPK1, LCORL, ANG, PCDHB14, KIAA1210, ZC4H2, COX10, PIANP, HIVEP1, CCT5, GRIA4, PCDHGB4, PCDH15, UGT8, TSC2, GPRC5A, VPS13B, ANKRD28, GLUD2, FAM171B, RAB44, PRICKLE1, COL4A3, SPEM1, RGS3, RGPD3, ZPR1, STAP2, GBP6, HARBI1, ACACA, OGDH, LPA, PTEN, JSRP1, GJE1, PEX5L, SDK1, MARK1, FBN2, BRDT, H4C2, CA12, PZP, MAMDC2, MS4A2, AFDN, TCF23, BMPER, SRC, C17orf114, ETAA1, RUFY3, PRR20G, STRN4, TOMM20, NMT2, ACIN1, ADGRV1, GLYAT, COL22A1, PTCH2, ATP7A, ARHGAP35, TSPAN7, ZGRF1, CALCRL, SLC5A2, CDKN1A, ATP1B1, ADGRG4, NEFL, ATP8A1, SEL1L2, PIK3R1, HBG2, PREX2, RNASEH1, OR5L1, REV3L, SYF2, NPAP1, TMEM39A, TLE4, SPATA31E1, OTOP3, SPANXN4, SLC12A6, LRTM3, CAVIN2, PSD, HCN4, PLXND1, VPS37B, TAF7, DNMT1, GRIN3B, FER1L6, ZNF148, SLC37A1, TECTA, SORCS2, WDFY4, TAF1, FCGBP, SGCB, CPXM1, TRAK2, ECI1, VCAN, OR5J2, LAMB4, COL10A1, SLC2A5, PIK3CA, PFKL, HS3ST2, CDR2L, BRPF3, ABCC11, ZC3H4, COL4A4, GPR176, SYNPO, RNF128, LAMA3, GPR174, TAF4, PABPC3, WDR87, TRMT1L, ZNF646
